Gene lists read by software from the paper's tables and supplementary files (Rummagene). Names were converted to human gene symbols, whatever the organism studied; row order is not kept.

Genes (1841): AAGAB AAK1 ABCA1 ABCB11 ABCD1 ABCG4 ABHD2 ABHD8 ABI3 ABR ABT1 ACACA ACBD3 ACBD4 ACBD7 ACOX1 ACP7 ACSBG1 ACSBG2 ACSL1 ACTR1A ACVR2B ADAM19 ADAM33 ADAM8 ADAMTS17 ADAT2 ADCY5 ADCY6 ADGRA2 ADGRL2 ADIG ADIRF ADRB3 AEBP1 AEN AFAP1 AFAP1L1 AFF1 AFF3 AGBL4 AGFG1 AGPAT5 AJAP1 AK2 AK5 AK6 AKAP5 AKR1D1 AKTIP ALAD ALDH18A1 ALDH1A1 ALDH1B1 ALDH3B2 ALDH5A1 ALG6 ALG9 ALOX5 AMDHD2 AMER1 AMIGO2 AMMECR1 AMOT AMPD2 ANAPC7 ANGEL1 ANGPTL4 ANGPTL6 ANGPTL7 ANK3 ANKFY1 ANKH ANKMY2 ANKRD13A ANKRD50 ANKRD52 ANKRD54 ANKRD55 ANKRD65 ANKS6 ANO5 ANTXR2 AP1G2 AP3M1 AP5S1 AP5Z1 APBB1 APBB2 APEH APLN APOBEC3F APOL3 AQP4 ARC ARCN1 ARF1 ARF3 ARHGEF17 ARHGEF28 ARHGEF37 ARHGEF4 ARID4B ARL4D ARL8B ARMC7 ARMCX2 ARNT ARSD ARV1 ASAH1 ASB10 ASB16 ASCC2 ASF1B ASIC1 ASIC4 ASMTL ASPSCR1 ATAT1 ATCAY ATG14 ATIC ATL1 ATP11A ATP1A2 ATP2B2 ATP5MF-PTCD1 ATP6V0E2 ATP7B ATP8B4 ATP9A ATPAF1 ATPAF2 ATRIP ATRN ATXN1 ATXN1L ATXN7L3 AURKA AVL9 AWAT1 B3GALT1 B3GALT2 B3GNT9 B4GALT6 BAALC BAAT BACH1 BACH2 BAG4 BAGE3 BAGE4 BAGE5 BANF1 BAP1 BATF2 BAZ2A BBS12 BCAS3 BCCIP BCL2L11 BCL2L2 BDNF BEST1 BEX2 BFAR BHLHE41 BICD2 BICDL1 BICRA BID BIN3 BLCAP BLZF1 BMERB1 BMF BMP1 BMP3 BMPER BNC2 BNIPL BOLA3 BORCS6 BORCS8 BPIFB4 BRD3 BRF1 BSN BSPH1 BTF3L4 BTN2A1 BTNL3 C10orf67 C11orf16 C11orf58 C12orf75 C14orf180 C17orf78 C19orf53 C1QTNF6 C1QTNF7 C1QTNF8 C1orf115 C1orf21 C1orf226 C2 C20orf202 C22orf39 C2CD4A C3orf62 C6orf132 CA12 CAB39L CABP5 CACFD1 CACHD1 CACNA1F CALCOCO2 CALHM5 CAMK1G CANX CAPNS1 CARNS1 CARS1 CASK CASKIN1 CASKIN2 CASQ2 CATSPERT CAVIN1 CAVIN4 CBFA2T2 CBX2 CCDC136 CCDC141 CCDC149 CCDC170 CCDC178 CCDC180 CCDC198 CCDC25 CCDC30 CCDC69 CCDC77 CCDC88A CCDC92 CCDC9B CCL16 CCL21 CCN4 CCND3 CCNE2 CCNJ CCNJL CCNK CCNP CCR5 CCR6 CD109 CD164L2 CD177 CD1D CD300A CD36 CD40 CD44 CD53 CD68 CD84 CDC23 CDC25B CDC42EP4 CDC42SE1 CDCP1 CDH26 CDH8 CDH9 CDHR1 CDK12 CDK20 CDKL4 CDKN1A CDKN2A CDNF CDON CDYL CEACAM19 CEACAM5 CELF2 CENPO CENPP CEP112 CEP128 CEP164 CEP170 CEP41 CEP44 CEP85L CERCAM CES3 CFAP157 CFAP210 CFAP44 CFAP77 CFAP90 CFL1 CFLAR CHD2 CHDH CHEK2 CHIC1 CHM CHP2 CHRDL1 CHRM1 CHRM5 CHRNA7 CHRNE CHRNG CHST11 CHST15 CHST3 CHST4 CHST7 CHTF8 CIB2 CISD1 CISD2 CISD3 CIT CKAP5 CLASP2 CLCA2 CLCC1 CLCN4 CLDN16 CLEC16A CLEC1A CLEC4C CLEC4D CLEC4F CLIC6 CLMP CLN6 CLOCK CLSTN2 CLU CLYBL CMKLR1 CMPK1 CMPK2 CMTM3 CMTM4 CMTM6 CNGB1 CNIH2 CNPY1 CNTN5 CNTNAP1 COA7 COG5 COL18A1 COL26A1 COL2A1 COL4A6 COL5A2 COLEC10 COMMD4 COMMD7 COPA COPS6 COX16 COX19 COX8A CPEB2 CPLX2 CPPED1 CPS1 CPSF6 CPT1B CRACD CRCT1 CREB1 CREB3 CREG2 CRIM1 CRK CRLF1 CRY1 CRYGS CSAG1 CSF1R CST2 CST4 CST5 CTCFL CTDSP1 CTIF CTNNA1 CTSS CTSV CTTNBP2NL CUL2 CUTC CXCR2 CXCR5 CYB5B CYB5R3 CYB5R5 CYBB CYBRD1 CYP11A1 CYP26A1 CYP2B6 CYP2U1 CYS1 CYTH2 CYTH3 DAB2 DACH1 DBNDD1 DBX2 DCAF10 DCAF12L1 DCAF5 DCANP1 DCD DCK DCLRE1B DCTN5 DCUN1D4 DCUN1D5 DDHD2 DDX31 DDX3X DDX3Y DDX52 DDX60L DEF8 DELE1 DENND5A DES DGAT1 DGKE DGKG DGKZ DHFR DHRS12 DHRSX DHX33 DHX35 DICER1 DIPK2A DISP2 DLD DLST DMAC1 DMRTB1 DMWD DNAJB1 DNAJC11 DNAJC18 DNAJC5 DND1 DNMT3B DOCK4 DOCK5 DOK4 DOK7 DPH2 DRC3 DRD5 DRP2 DSCAM DSE DSEL DSG2 DSTYK DTD2 DUSP16 DUSP3 DUSP4 DYNAP DYRK1A EARS2 ECE1 EDA2R EDN1 EEF1A1 EEF2K EEIG1 EFNA1 EFNB3 EGF EGFR EGLN1 EGLN3 EHD3 EID1 EIF2B1 EIF3C EIF3CL EIF3J EIF4A1 EIF4H EIF5 EIF5A2 ELAC1 ELFN2 ELP2 EMB EML1 EML4 EMX1 EN2 ENAH ENDOD1 ENG ENOSF1 ENOX2 ENTPD6 EPB41L5 EPHA10 EPHA5 EPOR ERAP2 ERCC6 ERF ERG ERN1 ERVFRD-1 ERVV-1 ERVV-2 ESAM ESRP1 ESS2 ESYT1 ETV7 EVC EXD1 EXOC4 EXOSC9 EXTL2 EXTL3 EYA3 F13A1 F2RL2 FADD FAM120C FAM149B1 FAM168B FAM171B FAM178B FAM193A FAM219B FAM234A FAM3A FAM43B FAM50B FAM76B FAM78A FAM8A1 FAM91A1 FARP2 FBLN5 FBRS FBXL2 FBXO17 FBXO22 FBXO25 FBXO36 FBXO40 FBXO46 FCRL2 FCRL5 FDFT1 FGF11 FGF14 FGF19 FGF7 FGFR4 FIBIN FKBP5 FKBP8 FLG2 FLNC FLRT2 FLT1 FMNL1 FMO2 FNDC3B FNDC7 FNDC9 FNIP1 FOSB FOSL2 FOXK1 FOXM1 FOXN2 FOXO1 FOXP2 FOXP4 FOXRED2 FRK FRMD4B FRMPD4 FSTL4 FSTL5 FTCD FUS FXYD3 FYTTD1 G6PC2 GAB2 GABBR1 GABBR2 GABRE GABRG1 GADD45B GALNT9 GANC GAP43 GARRE1 GATC GBP5 GCK GCSAM GDF11 GEMIN8 GFPT2 GFRA3 GGACT GGCX GHDC GHSR GINS1 GINS2 GIPC3 GJB4 GJB6 GLDN GLG1 GLIPR2 GLRA3 GLYATL1 GLYR1 GMFB GNAL GNAO1 GNAT1 GNE GNG2 GOSR1 GOSR2 GPAT3 GPD1 GPER1 GPI GPR107 GPR119 GPR12 GPR180 GPR45 GPR62 GPRASP3 GPSM1 GPX5 GRB10 GREB1 GRID2IP GRIK2 GRIK3 GRIP1 GRM4 GRPEL2 GSAP GSG1 GSG1L GSPT1 GSS GSTM2 GTPBP1 GTSE1 GUCD1 GYG1 GYPC GYPE H1-0 HABP4 HAS2 HAS3 HBS1L HCN4 HDAC4 HDAC5 HDLBP HDX HECTD4 HEMK1 HEPACAM HES2 HGSNAT HHIPL1 HIC2 HIF1AN HIPK4 HM13 HMGA1 HMGA2 HMGCS2 HMGXB3 HNMT HNRNPA1 HNRNPA3 HNRNPUL2 HOOK3 HOXB13 HPS5 HPSE HRH4 HS6ST2 HSD17B13 HSD3B7 HSF5 HSP90AA1 HSP90AB1 HSPA12A HSPB7 HSPBAP1 HTR4 HTT HUWE1 ICA1 ID2 IDH3A IER3IP1 IFITM10 IFNAR1 IFNGR2 IGF2BP1 IGSF3 IKBKG IKZF4 IL10RA IL11 IL15RA IL16 IL17RD IL18BP IL20RB IL25 IL2RA IL4R IL5RA IL6ST ILDR2 ILRUN INA INF2 ING3 INO80 INO80D INTS6 INTS7 IPO5 IPO9 IPPK IQCE IQCJ IQSEC1 IRAG1 IRAK1 IRF1 IRX2 ITGA10 ITGA3 ITGAM ITGB1 ITGB1BP2 ITGB8 ITGBL1 ITK ITM2C ITSN1 IVD JADE2 JAK2 JMJD4 JMY JOSD1 KANK1 KANSL2 KAT5 KAT6A KAT6B KAT7 KATNAL1 KCMF1 KCNC1 KCNE5 KCNJ11 KCNJ8 KCNK1 KCNK10 KCNK15 KCNK5 KCNK6 KCNMB3 KCNQ1 KCNQ5 KCTD15 KCTD16 KCTD20 KCTD21 KDM5A KDM5C KDM6A KDR KERA KIAA0040 KIAA0408 KIAA0825 KIAA1549L KIF1B KIFC2 KITLG KLC2 KLF1 KLF12 KLF3 KLHDC1 KLHDC7B KLHL14 KLHL18 KLHL21 KLHL3 KLHL6 KLLN KMT2D KPNA3 KPNA5 KRABD2 KRAS KRT12 KRT74 KRT75 KRT80 KRTAP10-11 KRTAP4-11 KRTAP4-8 KRTCAP3 KY LAIR1 LAMC2 LAMC3 LAMTOR5 LAYN LCA5 LCMT2 LEMD3 LGSN LIG4 LIMK1 LIMK2 LIN28A LIN54 LMLN LMOD1 LOX LOXL4 LPCAT1 LRFN3 LRIT1 LRRC15 LRRC20 LRRC27 LRRC58 LRRC8A LRRK1 LRTM2 LSM12 LSS LTBP2 LUZP1 LVRN LYNX1 LYPD5 LYRM1 MAB21L3 MAF1 MAGEA1 MAGEA8 MAGI1 MAGI2 MAGIX MAML1 MAML3 MAN2A2 MANBAL MAP2K3 MAP2K7 MAP3K8 MAP3K9 MAP4 MAP9 MARCKS MAST3 MAT2A MATR3 MAU2 MAVS MAX MBNL1 MBNL3 MBTD1 MCFD2 MCHR1 MCTP2 MDGA1 MED13 MED13L MED29 MEIOC MEIS2 MEST MET METTL8 MFAP3L MGAT3 MGLL MGMT MIDEAS MIEF1 MIGA1 MIMS1 MIOS MIOX MKLN1 MKNK1 MLC1 MLEC MLH3 MLLT10 MLXIP MMP16 MMP24 MMRN1 MMUT MOCS1 MON2 MOSPD1 MPV17L2 MR1 MRFAP1 MRO MRPL45 MRPL57 MRPL58 MRPS18B MRPS25 MRS2 MS4A2 MSRB2 MSTN MTCL1 MTCL3 MTMR1 MTMR10 MTMR2 MTMR8 MTPAP MTSS1 MTURN MUC5B MXRA5 MXRA7 MYADML2 MYBPC3 MYCBP MYCL MYCN MYF6 MYLK4 MYO15A MYO1C MYO5C MYRF N4BP1 N4BP2L1 N4BP2L2 NAA15 NAA40 NAA50 NANOG NAPG NARS1 NATD1 NCAM1 NCAM2 NCAPG NCAPH NCBP2 NCDN NCOA5 NDE1 NDFIP2 NDOR1 NDST1 NDUFAF6 NDUFB4 NEK11 NEK6 NEK7 NEK9 NEUROG1 NF1 NFASC NFATC1 NFATC4 NFIA NGFR NHLRC3 NHP2 NHS NIPA1 NKAIN1 NKAPL NKD1 NKPD1 NKTR NLGN2 NMUR1 NOL12 NOL6 NOL9 NOX1 NPEPL1 NPHS2 NPSR1 NPY2R NR4A3 NR5A1 NR5A2 NRBF2 NRCAM NSL1 NSMF NSUN4 NSUN5 NSUN7 NT5E NUCKS1 NUDT2 NUDT21 NUFIP2 NUMB NUP210 NUP98 NXPH3 OAS2 ODF2 OGFOD3 ONECUT1 OPA3 OPN3 OR12D3 ORAI2 ORAI3 ORC4 ORC5 OSBPL5 OSCAR OSMR OVOL1 P4HA1 PABPC5 PACS1 PADI1 PAGR1 PALM2AKAP2 PAM PAN3 PANX1 PAQR4 PARP9 PARVB PATE3 PATJ PATZ1 PAX5 PAX8 PBX1 PCARE PCDH10 PCDH11X PCDH11Y PCDH19 PCDHB7 PCLO PCMTD2 PCP4L1 PCSK1 PCSK6 PCSK9 PCYT1B PDCD1 PDCD6IP PDCD7 PDCL PDE1C PDE5A PDE7A PDHB PDIA3 PDIA6 PDLIM5 PEAR1 PEG3 PEX26 PFKL PGM3 PGM5 PGP PHF14 PHF19 PHF20 PHF8 PHKB PHLPP2 PIGQ PIGU PIK3AP1 PIK3C2A PIK3CA PIK3CG PIM1 PIP4K2B PISD PITPNM3 PKD2 PKDREJ PKHD1 PKP1 PKP3 PLA2G5 PLAAT2 PLB1 PLCB3 PLCH1 PLCXD3 PLD1 PLD6 PLEKHA6 PLEKHA8 PLEKHG4B PLEKHG7 PLPBP PLXNA4 PLXNC1 PMAIP1 PNMA3 PNMA5 PNPLA3 PODXL POFUT1 POFUT2 POGLUT1 POLD4 POLDIP2 POLR1B POLR1G POLR2F POLR3D POLR3H POMT2 POP1 PPARGC1B PPM1B PPM1E PPP1R12A PPP1R12B PPP1R3F PPP1R7 PPP1R8 PPP2R5D PPP4R4 PRDM10 PRDM15 PRDM9 PREPL PRF1 PRKACB PRKCE PRLR PRMT2 PRMT3 PRND PROP1 PROSER2 PRPF38A PRR5L PRRC1 PRRC2B PRTFDC1 PRXL2B PSAP PSD2 PSD3 PSEN2 PSMD2 PSMD3 PSMG3 PSTPIP2 PTCD1 PTCH1 PTGES2 PTP4A1 PTPN14 PTPN2 PTPN7 PTPRJ PUM2 PUS7 PUSL1 PXDN PXMP4 QKI QSER1 QTGAL QTMAN RAB11A RAB11FIP3 RAB15 RAB27A RAB2A RAB2B RAB36 RAB43 RAB7A RABEP1 RAD18 RAD51 RALGAPA2 RALGPS1 RALY RAN RANBP3 RAP1GDS1 RAPGEF1 RAPGEF3 RAPGEFL1 RASGRF1 RASGRP1 RASGRP4 RASL12 RASSF1 RASSF4 RASSF8 RAVER1 RAVER2 RB1CC1 RBBP4 RBBP8NL RBM15B RBM22 RBM24 RBM33 RBM41 RBP1 RBPJL RBSN RCBTB1 RDH12 RECQL5 REEP5 RELL1 RELT REP15 REPS1 RER1 REST RETSAT REXO4 RFC1 RFK RFLNB RFX2 RFX7 RGS3 RGS7BP RHO RHOBTB2 RHOBTB3 RHOQ RILPL1 RIMKLA RIMS2 RMND5A RNF112 RNF157 RNF168 RNF169 RNF170 RNF180 RNF185 RNF212 RNF213 RNF215 RNF8 RP9 RPGR RPL15 RPL36A RPS24 RPS6KA6 RPS6KB2 RPS6KL1 RRAS2 RRH RRP1 RRP1B RSAD2 RSPO1 RTL9 RTN4RL1 RUNX1 RUNX1T1 RUSF1 SACK1A SACK1F SAMD12 SAP30BP SCAMP1 SCG3 SCML4 SCN3B SCN5A SCN7A SCRN1 SCUBE3 SDC3 SEC11A SEC14L2 SEC14L3 SEC22B SEC22C SEC62 SELENOI SEMA4D SEMA4G SEMA5A SEMA6A SENP5 SERPINA4 SERPINA9 SERPINE1 SERTAD4 SEZ6 SF3B3 SF3B5 SFMBT1 SFXN1 SGCZ SGMS1 SGTA SH2B3 SH2D5 SH3BGRL2 SH3BP2 SH3D19 SH3TC2 SHC3 SHE SHPK SHROOM3 SIDT1 SIDT2 SIN3A SIN3B SIPA1L2 SIPA1L3 SIRAL1 SIX1 SKP1 SLAMF1 SLAMF6 SLC11A1 SLC12A1 SLC12A4 SLC14A1 SLC15A4 SLC16A12 SLC16A4 SLC16A7 SLC16A9 SLC22A10 SLC22A3 SLC24A4 SLC25A10 SLC25A21 SLC25A24 SLC25A34 SLC25A5 SLC27A4 SLC2A1 SLC2A11 SLC2A12 SLC30A4 SLC30A9 SLC35F2 SLC35F6 SLC35G3 SLC35H1 SLC38A1 SLC39A3 SLC39A8 SLC43A2 SLC46A1 SLC48A1 SLC4A4 SLC5A1 SLC5A7 SLC6A14 SLC6A6 SLC7A1 SLC7A14 SLC7A6 SLC9A4 SLC9A6 SLFN11 SLFN13 SLMAP SLPI SMAD6 SMARCA5 SMARCD1 SMARCE1 SMC1A SMG9 SMIM12 SMIM3 SMO SMOC2 SMU1 SMURF1 SNAI1 SNAP23 SNRNP200 SNRNP25 SNRPN SNTB1 SNURF SNX5 SORT1 SOS1 SOX12 SPACA3 SPAG16 SPANXN1 SPATA18 SPATA2 SPATA2L SPATA31C1 SPATA31C2 SPATA33 SPATS2L SPDYE1 SPDYE3 SPOCK2 SPPL3 SPRING1 SPRYD3 SPTAN1 SPTLC2 SPTSSB SPTY2D1 SQSTM1 SRRM4 SRSF11 SRSF2 SRSF6 SRXN1 SSBP2 SSH1 SSH2 SSX1 SSX5 SSX7 ST3GAL3 ST6GAL1 STAC STARD8 STAT2 STAT5B STBD1 STEAP3 STK16 STK17B STK35 STK40 STMN4 STRA6 STUM STX16 STX1B STX7 STXBP1 SUDS3 SUFU SULF2 SUMO3 SUN1 SUN2 SVEP1 SYNDIG1L SYNGR1 SYNGR3 SYNJ2BP-COX16 SYNM SYNPO SYNPO2 SYT11 SYT12 SYT14 SYT15 SYTL3 SZT2 TAB1 TADA1 TAF8 TAFA4 TAFA5 TALDO1 TANC1 TANGO6 TAP2 TBC1D1 TBC1D13 TBC1D14 TBC1D26 TBC1D32 TBXT TCF21 TCHP TCL1A TEDDM1 TENM2 TENT5B TESMIN TET2 TEX29 TEX46 TFDP2 TFRC TGFBR2 TGM4 TGOLN2 THAP5 THAP6 THRA THUMPD3 TIA1 TIGD5 TIRAP TLCD3A TM9SF4 TMC8 TMEM106A TMEM106B TMEM119 TMEM127 TMEM129 TMEM130 TMEM132D TMEM143 TMEM151B TMEM154 TMEM164 TMEM169 TMEM170A TMEM184A TMEM184B TMEM192 TMEM200B TMEM201 TMEM203 TMEM229A TMEM229B TMEM231 TMEM245 TMEM248 TMEM25 TMEM260 TMEM266 TMEM35B TMEM40 TMEM52B TMEM64 TMEM86A TMIE TMOD1 TMPRSS11A TMPRSS5 TMTC1 TNFAIP3 TNFRSF14 TNFSF14 TNNI1 TNRC6B TNRC6C TOM1L2 TOMM22 TOMM7 TOR1AIP2 TP53BP2 TPCN1 TPM3 TPM4 TPO TRA2B TRABD2B TRAF4 TRAIP TRAPPC10 TRAPPC3 TRDN TREM1 TREML2 TRIB2 TRIL TRIM14 TRIM25 TRIM26 TRIM27 TRIM33 TRIM44 TRIM55 TRIM59 TRIM67 TRIM9 TRIQK TRIT1 TRMT2B TRMT61A TRPM3 TRPS1 TRPV2 TSC22D2 TSLP TSPAN17 TSSK1B TTBK1 TTC28 TTC38 TTC39C TTC5 TTL TTLL4 TTPAL TUB TUBGCP2 TULP1 TUT7 TVP23C TXNDC12 TXNDC15 TXNDC16 TXNDC17 TYW5 UBA6 UBAC2 UBE2L3 UBE2R2 UBL3 UBL4B UBQLN4 UBR5 UBTF UBXN2A UBXN4 UBXN7 UCN2 UCP3 UEVLD UFD1 UFM1 ULK1 ULK2 UNC45A UNC45B UNC5C UPF1 UPF2 UPP2 URB1 UROS USF3 USP13 USP35 USP37 USP44 USP46 USP47 USP5 USP9X USP9Y VANGL1 VAPB VAV2 VAX1 VDAC2 VEGFB VGLL4 VIPR2 VKORC1L1 VMAC VPS13D VPS26A VPS35 VPS39 VPS53 VRTN VSIG10L VSTM2L VSTM4 VTA1 WDFY1 WDFY2 WDR37 WDR77 WDR81 WDR82 WDTC1 WFDC8 WFIKKN2 WIPF1 WLS WNT1 WNT10B WNT5A WNT7A WNT9B WWC1 WWOX XCL1 XG XPO4 XRCC5 XYLT1 YAP1 YEATS2 YIPF5 YOD1 YWHAZ ZBED4 ZBTB1 ZBTB22 ZBTB37 ZBTB39 ZBTB42 ZBTB47 ZBTB7C ZBTB8B ZC2HC1C ZC3H13 ZC3H7B ZC3HAV1 ZCCHC17 ZCCHC24 ZCCHC4 ZCRB1 ZDHHC14 ZDHHC15 ZDHHC23 ZDHHC5 ZDHHC7 ZDHHC9 ZFAND5 ZFP3 ZFP41 ZGLP1 ZHX3 ZKSCAN1 ZKSCAN5 ZMAT5 ZMYM2 ZMYM6 ZMYND11 ZMYND8 ZNF112 ZNF124 ZNF135 ZNF148 ZNF155 ZNF169 ZNF18 ZNF185 ZNF20 ZNF219 ZNF248 ZNF28 ZNF324 ZNF331 ZNF33A ZNF354C ZNF37A ZNF397 ZNF398 ZNF415 ZNF449 ZNF473 ZNF483 ZNF497 ZNF547 ZNF549 ZNF556 ZNF561 ZNF572 ZNF578 ZNF605 ZNF618 ZNF620 ZNF625 ZNF664 ZNF697 ZNF70 ZNF704 ZNF71 ZNF711 ZNF74 ZNF740 ZNF746 ZNF813 ZNF814 ZNF84 ZSCAN12 ZSCAN2 ZSCAN22 ZXDA ZXDC
Column: srep24720-s2.xls-Sheet0-Unnamed_4
Caption: Supplementary Dataset 1

Paper: PMC4837379
